Paper: PMC8202568
Gene lists read by software from the paper's tables and supplementary files (Rummagene). Names were converted to human gene symbols, whatever the organism studied; row order is not kept.

Column: medi-100-e25888.nxml--Source_gene; medi-100-e25888.nxml--Gene_name
Caption: total of 411 circRNAs were identified as differentially expressed circRNAs. Compared with the NCs, 1**2**  The top 2 upregulated and the top 8 downregulated circRNAs from PDHBBSIN3AITGALFAM13BFBXW7RBM39SLTMYY1AP1PCMTD1RBM33
Genes (10): FAM13B, FBXW7, HBB, ITGAL, PCMTD1, RBM33, RBM39, SIN3A, SLTM, YY1AP1
